Gene lists read by software from the paper's tables and supplementary files (Rummagene). Names were converted to human gene symbols, whatever the organism studied; row order is not kept.

Genes (30): VAPB, FXN, SNCA, GBA1, USH2A, NPC1, TRPC6, CDK5RAP2, CACNA1C, RHO, PINK1, ATL1, DISC1, HPRT1, CDKL5, SPAST, C9orf72, OAT, PRKN, FMR1, HTT, SOD1, LRRK2, ELP1, ATM, MAPT, APP, BEST1, SCN1A, PSEN1
Column: embj0034-1456.nxml--Patient_genotype

Paper: PMC4474524
